Paper: PMC2775540
Gene lists read by software from the paper's tables and supplementary files (Rummagene). Names were converted to human gene symbols, whatever the organism studied; row order is not kept.

Column: v1.xml-Table-TRP_family_member
Genes (6): MCOLN3 TRPA1 TRPM8 TRPM5 TRPM7 MCOLN1
